Gene lists read by software from the paper's tables and supplementary files (Rummagene). Names were converted to human gene symbols, whatever the organism studied; row order is not kept.

Genes (10): C12orf57, C2, C3, C4A, C5, C6, C7, C9, PLAC8, SUPT20H
Column: EFS2-20-e07025.nxml--Criterion
Caption: C1C2C3C4C5C6C7C8C9C10C11C12C13C14C15C16

Genes (7): C12orf57, C2, C5, C7, C9, PLAC8, SUPT20H
Column: EFS2-20-e07025.nxml--Unnamed_0
Caption: C1C2C3C4C5C6C7C8C9C10C11C12C13C14C15C16

Paper: PMC8792881
